Gene lists read by software from the paper's tables and supplementary files (Rummagene). Names were converted to human gene symbols, whatever the organism studied; row order is not kept.

Genes (43): BHLHE40, ATF3, JUN, CCN1, CXCL3, NR4A2, KLF6, F3, TRIB1, FOS, PLAU, FLG, TSC22D1, TNFAIP3, CEBPD, IER3, ZFP36, LDLR, GADD45B, GEM, FOSB, JUNB, ZFP36L2, RCAN1, DUSP6, HBEGF, MCL1, CSRNP1, SRF, DUSP5, CCN2, EGR3, NFKBIZ, SLC2A3, PMAIP1, DUSP1, GBP1, IL6, NFKBIA, NR4A1, KLF10, SGK1, EGR1
Column: pone.0216042.s001.xls-IEG_gene_list-gene_symbol
Caption: genes in each group and the genomic coordinates of the proximal promoters are tabulated (**S1 Table**)  Specific genes in immediate early (IE), delayed primary response (D-PRG) and secondary response (SRG) groups and genomic coordinates.(XLS)  Click here for additional data file

Genes (43): COL4A1, EFEMP1, FST, DCBLD2, ETS2, PTP4A1, HMGCR, DKK1, JARID2, CAV2, SPEN, DDX21, CCND1, INSIG1, MYBL1, TNFAIP2, UGCG, MAP2K3, SOD2, HIVEP2, LIMA1, HMGCS1, CALD1, ZBTB21, TUBB, SERTAD2, TFPI2, NAMPT, CAV1, EPHA2, NPTX1, F2RL1, HIF1A, PLOD2, SDC4, SLC7A5, RRAD, VCL, CX3CL1, TGFB2, PLAT, GLIPR1, SLC20A1
Column: pone.0216042.s001.xls-D-PRG_gene_list-gene_symbol

Genes (14): DIO2, IL7R, MMP13, AMD1, FGF2, KLF5, CLC, COL8A1, CEMIP, SYTL2, MMP3, FHL2, MSC, TSLP
Column: pone.0216042.s001.xls-SRG_gene_list-gene_symbol

Paper: PMC6483252
